Source: Rummagene, which extracts columns of genes from supplementary tables. Genes are given as human symbols even where the study used another organism, and not in the table's order.

Genes (12): PDCD1 NR4A3 STAT4 REL BATF CD38 ENTPD1 IL7R TCF7 LRP10 HAVCR2 TOX
Column: 44319_2024_191_MOESM1_ESM.pdf-0-Unnamed_3

Paper: PMC11315911
